Gene lists read by software from the paper's tables and supplementary files (Rummagene). Names were converted to human gene symbols, whatever the organism studied; row order is not kept.

Genes (8): TCEAL1, MDM2, GAPDH, PMAIP1, BBC3, BCL2L11, BAX, GADD45A
Column: 41420_2025_2821_MOESM1_ESM.pdf-1-Gene

Paper: PMC12603232
